Gene lists read by software from the paper's tables and supplementary files (Rummagene). Names were converted to human gene symbols, whatever the organism studied; row order is not kept.

Genes (5): IKZF3 MT1G MT1H MT1HL1 SOD1
Column: fimmu-15-1362501.nxml-Table_2-Gene_name

Genes (33): BCL6 IKZF1 IKZF2 IKZF3 KLF10 KLF13 KLF2 MT1A MT1B MT1E MT1F MT1G MT1H MT1M MT1X MT2A MTF1 MTF2 PRDM10 SLC30A1 SLC30A2 SLC30A7 SLC39A10 SLC39A11 SLC39A14 SLC39A2 SLC39A5 SLC39A7 SLC39A8 SLC39A9 SOD1 TF ZHX3
Column: fimmu-15-1362501.nxml-Table_3-Gene_name

Genes (55): A2M ALB BCL6 IKZF1 IKZF2 IKZF3 IKZF4 IKZF5 KLF10 KLF13 KLF2 MT1A MT1B MT1E MT1F MT1G MT1H MT1HL1 MT1M MT1X MT2A MTF1 MTF2 MYT1 PRDM10 SLC30A1 SLC30A10 SLC30A2 SLC30A3 SLC30A4 SLC30A5 SLC30A6 SLC30A7 SLC30A8 SLC30A9 SLC39A1 SLC39A10 SLC39A11 SLC39A12 SLC39A13 SLC39A14 SLC39A2 SLC39A3 SLC39A4 SLC39A5 SLC39A6 SLC39A7 SLC39A8 SLC39A9 SOD1 TF ZEB1 ZHX1 ZHX2 ZHX3
Column: Table_3.xlsx-Foglio_1-Supplementary_Table_3_List_of_55_genes_involved_in_zinc_metabolism

Genes (54): A2M ALB BCL6 IKZF1 IKZF2 IKZF3 IKZF4 IKZF5 KLF10 KLF13 MT1A MT1B MT1E MT1F MT1G MT1H MT1HL1 MT1M MT1X MT2A MTF1 MTF2 MYT1 PRDM10 SLC30A1 SLC30A10 SLC30A2 SLC30A3 SLC30A4 SLC30A5 SLC30A6 SLC30A7 SLC30A8 SLC30A9 SLC39A1 SLC39A10 SLC39A11 SLC39A12 SLC39A13 SLC39A14 SLC39A2 SLC39A3 SLC39A4 SLC39A5 SLC39A6 SLC39A7 SLC39A8 SLC39A9 SOD1 TF ZEB1 ZHX1 ZHX2 ZHX3
Column: Table_4.xlsx-Lymphoblastoyd_Cells-Unnamed_2

Genes (45): BCL6 IKZF1 IKZF2 IKZF3 IKZF4 IKZF5 KLF10 KLF13 KLF2 MT1A MT1B MT1E MT1F MT1G MT1H MT1M MT1X MT2A MTF1 MTF2 PRDM10 SLC30A1 SLC30A2 SLC30A4 SLC30A5 SLC30A7 SLC30A9 SLC39A1 SLC39A10 SLC39A11 SLC39A13 SLC39A14 SLC39A2 SLC39A3 SLC39A4 SLC39A5 SLC39A6 SLC39A7 SLC39A8 SLC39A9 SOD1 TF ZHX1 ZHX2 ZHX3
Column: Table_4.xlsx-Thymus_Cells-Unnamed_2

Genes (53): A2M ALB BCL6 IKZF1 IKZF2 IKZF3 IKZF4 IKZF5 KLF10 KLF13 KLF2 MT1E MT1F MT1G MT1H MT1HL1 MT1M MT1X MT2A MTF1 MTF2 MYT1 PRDM10 SLC30A1 SLC30A10 SLC30A2 SLC30A3 SLC30A4 SLC30A5 SLC30A6 SLC30A7 SLC30A8 SLC30A9 SLC39A1 SLC39A10 SLC39A11 SLC39A12 SLC39A13 SLC39A14 SLC39A2 SLC39A3 SLC39A4 SLC39A5 SLC39A6 SLC39A7 SLC39A8 SLC39A9 SOD1 TF ZEB1 ZHX1 ZHX2 ZHX3
Column: Table_4.xlsx-White_Blood_Cells-Unnamed_2

Paper: PMC11061464
